Paper: PMC8210851 (part 2 of 4)
Source: Rummagene, which extracts columns of genes from supplementary tables. Genes are given as human symbols even where the study used another organism, and not in the table's order.

Column: Data_Sheet_3.xlsx-S5-Unnamed_1
Caption: avoided during sampling. The demographic and clinical characteristics of the subjects were recorded in **Supplementary Tables 1**  Click here for additional data file
Genes (1385): A1BG, AADACL2, AADAT, AARSD1, ABAT, ABCA12, ABCA13, ABCA5, ABCA7, ABCC6, ABCG1, ABCG5, ABHD11, ACAP3, ACBD7, ACCSL, ACOXL, ACSBG1, ACSS2, ACTA1, ACTMAP, ACVR1C, ADAMTSL4, ADCYAP1R1, ADGB, ADGRA1, ADGRE3, ADGRF1, ADH7, ADPRS, AGBL2, AGR2, AGRP, AGXT, AHRR, AIFM3, AK1, AK7, AK9, AKAP14, AKAP3, AKAP5, AKR1C2, AKR1C4, ALB, ALDH3B1, ALDH3B2, ALLC, ALOX5, ALPI, ALX1, AMBP, AMIGO2, AMT, AMY1B, ANK3, ANKDD1B, ANKFN1, ANKK1, ANKMY1, ANKRD13D, ANKRD18A, ANKRD18B, ANKRD23, ANKRD45, ANKRD65, ANKRD66, ANKS3, ANKS4B, ANKUB1, ANO9, AOC2, AP3B2, APOBEC2, APOBEC4, AQP3, AQP5, AQP7, ARHGAP33, ARHGAP39, ARHGAP40, ARHGEF16, ARHGEF19, ARHGEF2, ARHGEF28, ARHGEF33, ARHGEF38, ARMC2, ARMC3, ARMH1, ARX, ASB14, ASB5, ASCL1, ASCL5, ASIC3, ASPG, ATAD3C, ATG9B, ATP12A, ATP2A1, ATP2C2, ATP6V0A4, AUNIP, AWAT2, AXDND1, AZU1, B3GALT5, B3GNT5, B3GNT6, B4GALNT3, B9D1, BAIAP3, BBOF1, BBS1, BBS5, BCAS1, BCAT2, BCKDHA, BCL2L14, BDH1, BEND3, BEST2, BEST4, BICDL2, BIK, BNIPL, BPHL, BPIFB1, BRSK2, BTG4, C11orf16, C16orf90, C18orf32, C19orf44, C19orf73, C1QTNF8, C1orf141, C1orf87, C20orf96, C21orf58, C22orf15, C22orf23, C2orf15, C4BPB, C5orf63, C6orf118, C6orf132, C7orf57, C8B, C8orf34, C9orf153, CA14, CA8, CABCOCO1, CACFD1, CACNA1B, CACNA1F, CACNB1, CACNB4, CACNG6, CADM2, CALB1, CALML6, CAMSAP3, CAPN12, CAPN13, CAPN8, CAPN9, CAPNS2, CAPS, CAPS2, CAPSL, CARD9, CARMIL3, CASP5, CATIP, CATSPERD, CATSPERG, CBLC, CC2D2A, CCDC125, CCDC13, CCDC138, CCDC144A, CCDC146, CCDC148, CCDC157, CCDC160, CCDC17, CCDC170, CCDC175, CCDC180, CCDC181, CCDC187, CCDC188, CCDC190, CCDC191, CCDC24, CCDC30, CCDC33, CCDC40, CCDC57, CCDC60, CCDC74A, CCDC74B, CCDC78, CCDC81, CCDC89, CCER2, CCK, CCL24, CCNI2, CCNO, CCNP, CCP110, CCR10, CD101, CD164L2, CD5L, CDAN1, CDC20B, CDC25B, CDCA7L, CDH17, CDH26, CDHR3, CDHR4, CDK20, CDS1, CEACAM19, CEACAM5, CEACAM8, CEL, CELF3, CELSR1, CEP126, CEP162, CERS4, CES3, CES4A, CETN2, CFAP100, CFAP107, CFAP141, CFAP144, CFAP157, CFAP161, CFAP184, CFAP206, CFAP20DC, CFAP221, CFAP251, CFAP263, CFAP276, CFAP299, CFAP300, CFAP43, CFAP44, CFAP45, CFAP46, CFAP47, CFAP52, CFAP53, CFAP54, CFAP57, CFAP58, CFAP61, CFAP65, CFAP70, CFAP73, CFAP74, CFAP77, CFAP90, CFAP91, CFAP92, CFAP95, CFAP96, CGB2, CGB5, CGB7, CHCT1, CHD5, CHDH, CHP2, CHRM3, CHRNA4, CHRNB1, CHST6, CHST9, CIBAR2, CIMAP1B, CIMAP3, CIMIP1, CIMIP2B, CIMIP2C, CIMIP5, CIMIP6, CITED4, CLBA1, CLCA2, CLCNKA, CLDN16, CLDN3, CLDN8, CLDN9, CLEC18A, CLEC19A, CLGN, CLHC1, CLXN, CNGA3, CNGA4, CNIH2, CNKSR1, CNTN5, COG7, COG8, COL23A1, COL28A1, COL2A1, COL7A1, COQ10A, CORO2A, COX6B2, CPLX2, CRACR2B, CRB1, CRISP2, CRISP3, CROCC, CROCC2, CRYBB2, CRYM, CSKMT, CSMD1, CSPP1, CSTPP1, CT45A3, CT45A6, CT45A7, CTRB1, CTTNBP2, CTXN1, CWH43, CXXC4, CYB5R2, CYP1A2, CYP2A13, CYP2A7, CYP2B6, CYP2C8, CYP2F1, CYP2J2, CYP2S1, CYP2W1, CYP4F11, CYP4F12, CYP4F2, CYSRT1, DCAF4L1, DCDC1, DCDC2B, DCST1, DCST2, DDN, DEFB125, DEGS2, DENND6B, DEUP1, DGAT2, DIO1, DLEC1, DLK2, DLX3, DLX4, DMC1, DMKN, DMPK, DMRT2, DMRTA1, DMRTA2, DNAAF1, DNAAF11, DNAAF3, DNAAF4, DNAAF6, DNAAF8, DNAH1, DNAH10, DNAH11, DNAH12, DNAH14, DNAH2, DNAH3, DNAH5, DNAH6, DNAH7, DNAH9, DNAI1, DNAI2, DNAI3, DNAI4, DNAI7, DNAJA4, DNAJB13, DNAL1, DNALI1, DNER, DOC2A, DOK7, DPF1, DPP6, DPPA3, DQX1, DRC1, DRC10, DRC11, DRC12, DRC2, DRC3, DRC4, DRC5, DRC7, DRC8, DRC9, DRD1, DSCAM, DTHD1, DTX4, DUOX2, DUSP18, DUSP26, DUSP9, DYDC1, DYDC2, DYNC2H1, DYNC2I2, DYNLRB2, DYNLT4, DYNLT5, DZANK1, DZIP1L, DZIP3, E2F1, E2F7, E2F8, ECT2L, EFCAB10, EFCAB12, EFCAB6, EFHB, EFHC1, EFHC2, EGFL7, EHF, ELAPOR1, ELAVL4, ELF5, ELFN2, ELL3, ELMO3, ELOVL3, EMC6, ENKD1, ENKUR, ENO4, ENTPD8, EPB41L4B, EPHX2, EPN3, EPO, EPOR, EPPIN, EPS8L2, ERAS, ERBB4, ERICH2, ERICH3, ERICH5, ERLN, ERN2, ESPN, ESRP1, ESRRG, ETV4, EVPLL, EYA1, EZHIP, F2, FA2H, FAAH, FABP12, FAM161A, FAM181A, FAM184A, FAM216B, FAM221B, FAM227A, FAM47E, FAM81B, FANCE, FANK1, FAXC, FBF1, FBP2, FBXL18, FBXL8, FBXO15, FBXO24, FBXO27, FBXO43, FBXW10, FBXW10B, FCER1A, FER1L5, FER1L6, FFAR4, FGB, FGF10, FGF17, FGFR2, FGFR3, FHAD1, FHOD3, FLACC1, FLT3LG, FNDC11, FOXA1, FOXA3, FOXE1, FOXI2, FOXJ1, FOXM1, FOXN4, FOXP2, FOXP4, FOXQ1, FRMPD1, FRMPD2, FSIP1, FUT2, FUT3, FUT6, FUZ, FYB2, FZD3, GABRB3, GAD1, GALNS, GALNT3, GALR2, GARIN1A, GAS2L2, GBP6, GBP7, GC, GCGR, GCNT2, GDF9, GDPD1, GDPGP1, GGT6, GHRL, GIPR, GJB4, GJB5, GJB7, GLB1L2, GLRA2, GLT1D1, GLTPD2, GNRH2, GOLGA6L10, GOLGA6L9, GPA33, GPBAR1, GPD1, GPLD1, GPR160, GPR162, GPR179, GPR37L1, GPR87, GPRC5C, GPT, GPT2, GRB14, GRHL1, GRHL2, GRID2, GRIN1, GRIN3B, GRM5, GRM6, GRP, GSTA1, GSTA2, GSTA3, GSTO2, GVQW3, GYS2, H1-7, H2AC21, H2BC15, H2BC21, H2BC26, H2BC8, H3C14, H3C15, H4C14, HAP1, HCAR2, HCAR3, HCN4, HDHD3, HEPACAM2, HEY2, HGD, HGFAC, HHATL, HHIP, HHLA2, HKDC1, HMGN5, HNF4G, HOATZ, HOMER2, HOOK2, HPX, HS3ST6, HSD11B1L, HSD17B13, HSD17B3, HYDIN, HYPK, ICA1L, ID1, IDUA, IFNLR1, IFT140, IFT172, IFT38, IFT46, IFT54, IFT56, IFT80, IFT81, IFT88, IL17RB, IL1A, IL5RA, ILDR1, INCA1, INPP5E, INPP5J, INSL5, INTU, IQCC, IQCE, IQCH, IRX2, IRX3, IRX5, ITIH2, ITIH4, IZUMO4, JAKMIP2, KATNIP, KCNA1, KCNC3, KCNH3, KCNMB2, KCNRG, KCTD1, KIAA0319, KIAA1958, KIAA2012, KIF19, KIF21A, KIF24, KIF27, KIF3A, KIF6, KIFC2, KIFC3, KISS1, KLC2, KLHDC7A, KLHDC9, KLHL10, KLHL32, KLK12, KLK13, KLK14, KLKB1, KMT5C, KNCN, KRT15, KRT23, KRT4, KRT78, KRTAP13-1, KRTAP5-10, KSR1, KSR2, LAMA5, LARGE2, LCA5L, LCAT, LCN12, LCN2, LDHAL6A, LDLRAD1, LEKR1, LGALS4, LGI3, LGSN, LHB, LHX9, LIAT1, LIME1, LIPE, LIPH, LKAAEAR1, LLGL2, LMNTD1, LMNTD2, LMOD2, LMTK1, LPAR3, LRATD1, LRGUK, LRP2BP, LRRC10B, LRRC18, LRRC19, LRRC2, LRRC23, LRRC27, LRRC34, LRRC36, LRRC43, LRRC45, LRRC46, LRRC51, LRRC56, LRRC63, LRRC71, LRRC73, LRRC74B, LRRC75A, LRRC8E, LRRC9, LRRIQ1, LRRIQ4, LRWD1, LY6G5C, LYPD6B, MACC1, MAGIX, MAK, MAP1LC3C, MAP3K19, MAP6, MAP7, MAP7D2, MAP9, MAPK10, MAPK15, MAPRE3, MARCHF10, MARVELD3, MAT1A, MB, MCCC1, MCEMP1, MCIDAS, MCMDC2, MDH1B, MECOM, MEIG1, METTL27, MGAT4D, MINDY4, MINK1, MIPOL1, MISP3, MKRN2OS, MKS1, MLPH, MLXIPL, MMAB, MMACHC, MME, MMP10, MNS1, MOBP, MOK, MORN1, MORN2, MORN3, MORN5, MRAP2, MROH6, MROH9, MS4A8, MSH5, MSMB, MTARC1, MTFR2, MTMR11, MTSS2, MTUS2, MUC13, MUC4, MUC5AC, MUC5B, MVD, MVK, MYB, MYCBPAP, MYCN, MYEF2, MYLK3, MYO10, MYO15A, MYO1A, MYO5C, MYO6, MZF1, NAT1, NAT14, NBEA, NDST2, NECAB1, NECAB3, NECTIN4, NEIL1, NEK10, NEK11, NEK5, NEK8, NEURL3, NHLH1, NHLRC4, NKX2-8, NME5, NME9, NOTUM, NPC1L1, NPHP1, NPIPB6, NPIPB7, NPM2, NR1I2, NR2F6, NR6A1, NSUN7, NTN5, NUDT12, NUDT8, NUPR2, NWD1, NXF2, NXF2B, OASL, ODAD1, ODAD2, ODAD3, ODAD4, ODAM, OLAH, OLFM2, OMG, ONECUT2, OPRL1, OR13A1, OSBPL6, OSCP1, OTX1, OVCH1, OVOL2, PABPC1L, PACRG, PAIP2B, PALM3, PANX2, PAQR6, PASK, PAX1, PAX9, PCARE, PCDH11Y, PCDH15, PCDHB1, PCLO, PCSK4, PCSK9, PCYT2, PDE4C, PDE6B, PEAK3, PECR, PGBDF, PGGHG, PHEX, PHKG1, PHYHD1, PIDD1, PIERCE1, PIERCE2, PIGQ, PIGR, PIH1D2, PIK3R2, PIP, PIP5KL1, PITPNM3, PITX1, PKIA, PLA2G3, PLA2G6, PLAAT2, PLAC8, PLCH1, PLEKHB1, PLEKHG4B, PLEKHG6, PLEKHG7, PLEKHS1, PLG, PLIN1, PLIN4, PLIN5, PLPP2, PLPPR3, PLXNB1, PNLDC1, PNPLA6, PNPLA7, PNPO, POF1B, POLD1, PON1, POPDC3, POU2AF2, POU2AF3, PPARD, PPFIA3, PPIL6, PPOX, PPP1R13B, PPP1R14C, PPP1R16A, PPP1R36, PPP1R3C, PPP1R42, PRAM1, PRMT8, PROCA1, PRODH, PROM1, PROM2, PROSER3, PRPF40B, PRR15, PRR18, PRR22, PRR36, PRR7, PRRT2, PRRT3, PRRT4, PRSS12, PRSS22, PRSS54, PRTG, PSCA, PSMC3IP, PTCH2, PTK6, PTPRT, PXMP4, PYROXD2, PZP, RAB17, RAB36, RAB3IP, RAB40C, RABL2A, RABL2B, RAC3, RAD51, RAD54L, RAD9A, RADX, RAPGEFL1, RAPSN, RASAL1, RASSF10, RASSF7, RASSF9, RBBP8NL, RBP2, RECQL4, REN, REP15, RETN, RGL3, RGS12, RGS22, RHBDL1, RHBG, RHOV, RHPN1, RIBC1, RIBC2, RIC3, RIIAD1, RIMS2, RNASE10, RNF183, RNF208, RNF224, RNF32, ROGDI, ROPN1B, ROPN1L, RP1, RPS6KA6, RS1, RSPH1, RSPH10B, RSPH10B2, RSPH14, RSPH4A, RSPH6A, RSPH9, RUNDC3A, RXFP2, RXFP4, S100A1, S100A14, S100P, SAA1, SACK1E, SACK1F, SAMD15, SAMD5, SANBR, SARS2, SATB1, SATL1, SAXO2, SAXO4, SAXO5, SAXO6, SCGB1A1, SCGB3A2, SCGN, SCN11A, SCN9A, SCUBE3, SCX, SDR42E2, SEC14L3, SEC14L4, SEC14L5, SELENBP1, SEMA3E, SENP3, SEPTIN3, SERPINA6, SERPINB13, SERPINB3, SERPINB5, SERPINI2, SFTPC, SGCG, SGSM2, SH2D3A, SH3GL3, SH3RF2, SHH, SHISA2, SIAH3, SIGIRR, SIGLEC12, SIX1, SIX4, SLC11A1, SLC12A9, SLC13A4, SLC16A11, SLC22A4, SLC23A1, SLC25A10, SLC25A16, SLC26A4, SLC26A5, SLC26A6, SLC26A8, SLC27A2, SLC27A6, SLC28A2, SLC29A2, SLC29A4, SLC2A11, SLC34A3, SLC35G5, SLC37A1, SLC38A3, SLC3A1, SLC44A4, SLC4A11, SLC4A8, SLC51B, SLC52A1, SLC5A2, SLC5A7, SLC68A1, SLC6A13, SLC6A16, SLC6A20, SLC6A3, SLC6A9, SLC8A2, SLC9A5, SLC9C1, SLC9C2, SLFN13, SLIT1, SLITRK6, SMAGP, SMIM22, SMIM34, SMIM5, SNAPC4, SNTN, SORCS2, SOWAHA, SOX12, SOX2, SOX9, SP5, SPA17, SPACA4, SPACA9, SPAG1, SPAG16, SPAG17, SPAG6, SPAG8, SPATA17, SPATA18, SPATA21, SPATA4, SPATA6L, SPC25, SPDEF, SPDYE2B, SPEF1, SPEF2, SPHKAP, SPIRE2, SPMAP1, SPMIP6, SPNS1, SPOCD1, SPOCK3, SPPL2B, SPSB2, SPTBN5, SPX, SRCIN1, SRD5A2, SREBF1, SRGAP3, SRRM4, SSC4D, ST6GALNAC1, ST6GALNAC2, STAC, STAR, STARD10, STIL, STIMATE-MUSTN1, STK11IP, STK33, STK36, STMND1, STOML3, STOX1, STOX2, STPG1, STRBP, STX19, STYXL2, SULT1A3, SUSD4, SVIL, SVOPL, SYDE2, SYNDIG1L, SYNE4, SYNGAP1, SYT17, SYT5, SYT8, SYTL1, TAS1R1, TAT, TBX6, TCEA3, TCF24, TCN1, TCP11, TCTN2, TDRP, TEDC2, TEDDM1, TEKT1, TEKT2, TEKT4, TENM2, TEX26, TEX9, TFAP2E, TFF3, TGFBR3L, TGM3, TIGD4, TIPE1, TJP3, TLCD1, TLCD2, TLCD3B, TLCD4, TLE6, TM7SF2, TMC2, TMC4, TMC5, TMCO2, TMCO5A, TMEM120B, TMEM184A, TMEM190, TMEM212, TMEM231, TMEM232, TMEM45B, TMEM67, TMEM74B, TMEM94, TMPRSS11D, TMPRSS4, TMPRSS7, TMPRSS9, TNIK, TNNI2, TNNI3, TNNT2, TNNT3, TOGARAM2, TOM1L1, TONSL, TOX3, TP53AIP1, TP73, TPH2, TPPP3, TRAPPC5, TRHDE, TRIM17, TRIM2, TRIM45, TRIM73, TRIM74, TRIP13, TRPM5, TRPV1, TRPV4, TSEN2, TSGA10, TSNAXIP1, TSPAN1, TSPAN16, TSPAN19, TSPOAP1, TST, TTC16, TTC21A, TTC21B, TTC23L, TTC29, TTC34, TTC39A, TTC6, TTLL10, TTLL6, TTLL7, TTLL9, TTN, TTYH1, TUBA4B, TUBB8, TULP2, TYMS, UBE3D, UBXN10, UBXN11, UCN2, UGT1A1, UNC13D, UPP2, UROC1, USP43, USP6, VILL, VSTM2L, VTCN1, VWA3A, VWA3B, VWA5B2, VWA7, WASHC1, WBP1, WDR31, WDR38, WDR49, WDR54, WDR90, WDR93, WDR97, WFDC10A, WFDC6, WFIKKN1, WIF1, WNK2, WNT7B, WRAP53, XAGE2, XK, YJEFN3, ZAN, ZBBX, ZBTB18, ZC2HC1A, ZCWPW1, ZDHHC1, ZDHHC11, ZDHHC11B, ZFHX2, ZFP3, ZMAT1, ZMYND10, ZMYND12, ZNF107, ZNF114, ZNF19, ZNF20, ZNF214, ZNF273, ZNF296, ZNF365, ZNF429, ZNF440, ZNF444, ZNF454, ZNF473, ZNF474, ZNF490, ZNF497, ZNF534, ZNF552, ZNF607, ZNF69, ZNF713, ZNF750, ZSCAN1, ZSCAN31, ZSCAN4, ZYG11A

Column: Data_Sheet_3.xlsx-S10-Table_S10_A_selected_set_of_the_significantly_up-_or_down-regulated_genes_in_silicosis_compared_to_non-diseased_donors
Caption: avoided during sampling. The demographic and clinical characteristics of the subjects were recorded in **Supplementary Tables 1**  Click here for additional data file
Genes (61): ATF3, BTLA, C1R, C1S, C3, C4A, C4B, C7, CCL19, CCN2, CD209, CD79A, CD79B, CFAP74, COL1A1, COL3A1, CTLA4, CXCL12, CXCL13, CXCR4, DNAH12, FCGR2B, FGF10, FGFR2, FN1, FOXJ1, FOXP2, FOXP3, HLA-A, HLA-B, HLA-C, IFNG, IL10, KIF27, LEF1, MMP10, MMP16, MMP2, MMP7, MUC4, MUC5AC, MUC5B, NOX4, ODAD1, PDGFD, ROR2, RUNX2, SFRP4, SFTPC, SHH, SLAMF6, STK36, TAP1, TAP2, TEKT4, TIMP1, TIMP2, TRAF5, TWIST1, VCAM1, VNN1

Column: Data_Sheet_3.xlsx-S11-Table_S11_Different_datasets_of_genes_regulated_in_silicosis_IPF_and_COPD
Caption: avoided during sampling. The demographic and clinical characteristics of the subjects were recorded in **Supplementary Tables 1**  Click here for additional data file
Genes (1448): AADACL2, AADAT, AARSD1, ABCA12, ABCA13, ABCA5, ABCA7, ABCG5, ABHD11, ABL2, ACAP3, ACBD7, ACCSL, ACOT1, ACP2, ACP5, ACSBG1, ACVR1, ACVR1C, ADAM9, ADAMTS12, ADAMTS2, ADAMTSL4, ADGB, ADGRA1, ADGRE3, ADGRL4, ADH7, ADPRM, ADPRS, AFF1, AGR2, AGXT, AHRR, AIF1L, AIFM3, AK7, AK9, AKAP14, AKAP3, AKAP5, AKR1B1, AKR1C2, AKR1C4, ALB, ALDH4A1, ALKBH7, ALLC, ALOX5, ALPI, ALX1, AMBP, AMFR, AMIGO2, AMT, ANAPC10, ANKDD1B, ANKMY1, ANKRD13D, ANKRD18A, ANKRD18B, ANKRD23, ANKRD66, ANKS3, ANKS4B, ANKUB1, ANO3, ANO9, ANTXR2, ANXA1, AOAH, AP1S2, APBA2, APH1B, APOBEC2, APOC1, AQP3, AQP7, ARHGAP25, ARHGDIG, ARHGEF16, ARHGEF19, ARHGEF2, ARHGEF28, ARHGEF33, ARL14, ARL14EP, ARL6IP5, ARMC2, ARMC3, ARMH1, ARX, ASAP1, ASB14, ASB5, ASCL1, ASCL5, ASIC2, ASIC3, ATAD3C, ATG7, ATL3, ATOX1, ATP10D, ATP13A3, ATP1A3, ATP2A1, ATP2B2, ATP2B4, ATP6AP2, ATP6V0A4, ATP6V0E1, ATP6V1A, ATP6V1B2, ATP6V1G1, ATP8B4, ATRN, AUNIP, AWAT2, AXDND1, B2M, B3GALT5, B3GNT6, B4GALNT3, B4GALT1, B9D1, BAIAP3, BATF, BBOF1, BBS1, BCKDHA, BCL2, BCL2L14, BEND3, BEST2, BICD1, BICDL2, BMX, BNIPL, BPHL, BRSK2, BST1, BST2, BTG4, BTN3A1, BTN3A3, C11orf16, C11orf24, C16orf90, C18orf32, C18orf54, C19orf44, C19orf73, C1QTNF8, C1orf141, C1orf216, C1orf87, C20orf96, C21orf58, C3AR1, C4BPB, C5AR2, C5orf63, C6orf118, C6orf132, C8orf34, C9orf153, C9orf40, CA14, CABCOCO1, CACFD1, CACNA1B, CACNB4, CADM2, CALB1, CALM3, CALML6, CALU, CAPG, CAPN12, CAPN8, CAPSL, CARD9, CARMIL3, CATIP, CATSPERD, CATSPERG, CBLB, CBLC, CCDC13, CCDC138, CCDC144A, CCDC157, CCDC160, CCDC167, CCDC17, CCDC175, CCDC180, CCDC187, CCDC191, CCDC24, CCDC30, CCDC40, CCDC57, CCDC71L, CCER2, CCK, CCL3L3, CCN2, CCNO, CCNP, CCP110, CCR1, CCR8, CD101, CD109, CD14, CD164L2, CD180, CD247, CD48, CD53, CD59, CD63, CD7, CD72, CD9, CD93, CD99, CDA, CDAN1, CDC20B, CDC25B, CDH17, CDHR4, CDK20, CDS2, CDX1, CDYL2, CEL, CELF3, CELSR1, CEP162, CERS4, CES3, CES4A, CETN2, CFAP100, CFAP107, CFAP141, CFAP144, CFAP157, CFAP161, CFAP20DC, CFAP221, CFAP251, CFAP276, CFAP299, CFAP44, CFAP45, CFAP46, CFAP52, CFAP58, CFAP65, CFAP70, CFAP73, CFAP74, CFAP77, CFAP91, CFAP92, CFAP95, CFHR1, CGB2, CGB5, CHCHD6, CHCT1, CHD5, CHDH, CHI3L1, CHP2, CHRDL1, CHRNA4, CHRNB1, CHST11, CHST15, CHST3, CHST7, CIAO2A, CIBAR2, CIMAP1B, CIMAP3, CIMIP1, CIMIP2B, CIMIP2C, CIMIP6, CIRSR, CITED4, CLBA1, CLDN16, CLDN3, CLDN8, CLEC14A, CLEC18A, CLEC19A, CLEC2B, CLHC1, CLXN, CMTM3, CNGA3, CNGA4, CNTN5, COG7, COG8, COL28A1, COL2A1, COL4A1, COL8A1, COQ10A, CORO1A, CORO2A, COX6B2, COX6C, CPA4, CPD, CPLX2, CRB1, CREB3L2, CRIM1, CRISP2, CRISP3, CROCC, CRYBB2, CRYGN, CRYL1, CSKMT, CSMD1, CSMD2, CSPP1, CSRNP1, CST7, CSTB, CSTPP1, CT45A3, CT45A6, CT45A7, CTRB1, CTSB, CTSL, CTSS, CTSZ, CTTNBP2NL, CWH43, CXCR4, CXXC4, CYB5R2, CYFIP1, CYP1A2, CYP27A1, CYP2A13, CYP2A7, CYP2B6, CYP2C8, CYP2J2, CYP2U1, CYP2W1, CYP4F11, CYP4F2, CYP7B1, CYSRT1, CYTIP, DAB1, DAB2, DAD1, DBI, DCAF4L1, DCDC1, DCDC2B, DCST1, DDIT4, DDN, DEFB125, DENND5B, DENND6B, DEPP1, DEPTOR, DERL1, DEUP1, DIO1, DIPK2A, DLEC1, DLK2, DLX3, DLX4, DMKN, DMPK, DMRT2, DMRTA2, DNAAF1, DNAAF11, DNAAF3, DNAAF6, DNAAF8, DNAH1, DNAH10, DNAH11, DNAH12, DNAH14, DNAH5, DNAI1, DNAI2, DNAI7, DNAL1, DNALI1, DOCK11, DOP1B, DPF1, DPP6, DPPA3, DRAM2, DRC1, DRC10, DRC11, DRC4, DRC7, DRC9, DSCAM, DSE, DTX4, DUOX2, DUSP1, DUSP18, DUSP9, DYDC1, DYDC2, DYNC2H1, DYNC2I2, DYNLRB2, DYNLT4, DYNLT5, DYRK2, DYSF, DZANK1, E2F8, EAF2, EEPD1, EFCAB12, EFCAB6, EFEMP1, EFHB, EFHC1, EHF, ELAVL4, ELF5, ELFN2, ELL3, ELMO3, ELOVL3, EMC6, EMC7, EMILIN2, EMP1, EMP3, EN1, ENDOD1, ENG, ENKD1, ENKUR, ENTPD8, EPHX2, EPO, EPOR, EPPIN, EPS8L2, EPYC, ERAS, ERICH3, ERLN, EVI2A, EVPLL, EZHIP, F2, F2R, F8, FA2H, FABP12, FAM181A, FAM184A, FAM221B, FAXC, FBF1, FBP2, FBXL18, FBXL7, FBXO15, FBXO24, FBXO43, FBXW10, FBXW10B, FDCSP, FDX1, FER1L5, FER1L6, FGB, FGF17, FGFR2, FGFR3, FGL1, FHAD1, FKBP1C, FLACC1, FLT3LG, FNDC11, FOXA1, FOXE1, FOXI2, FOXJ1, FOXM1, FOXN4, FOXO1, FOXP2, FOXP4, FOXQ1, FPR3, FRAT1, FRMPD1, FRRS1, FTL, FUCA1, FUCA2, FUNDC2, FUT4, FUZ, FXYD5, FYB2, FZD1, FZD3, GABRB2, GABRB3, GAD1, GAL, GALNS, GALR2, GARIN1A, GBA1, GBP2, GBP7, GC, GCGR, GDF9, GDNF, GDPGP1, GFPT2, GJA4, GJB4, GJB5, GJB7, GLA, GLB1L2, GLMP, GLRA2, GLTPD2, GM2A, GNB4, GNRH2, GNS, GOLGA6L10, GOLGA6L9, GOLT1B, GPBAR1, GPC4, GPD1, GPR137B, GPR146, GPR150, GPR162, GPR179, GPR34, GPR37L1, GPR87, GPRC5C, GPT, GPT2, GRB14, GRID2, GRIN1, GRIN3B, GRM5, GRM6, GSTA3, GSTO1, GYS2, GZMB, H1-7, H2AC21, H2BC15, H3C14, H3C15, H4C14, HAND2, HAVCR1, HAVCR2, HCAR2, HCAR3, HCN4, HDHD3, HECW1, HEG1, HELB, HEPACAM2, HERPUD1, HEXA, HEXB, HFE, HHATL, HLA-A, HLA-B, HLA-C, HLA-DMB, HLA-F, HM13, HMGN5, HNF4G, HOATZ, HOMER2, HOOK2, HOXA10, HOXA9, HOXB8, HOXC9, HPS3, HS3ST6, HS6ST1, HSD11B1L, HSD17B3, HTR7, HYPK, ICA1L, IDUA, IFI16, IFITM2, IFITM3, IFNG, IFT140, IFT172, IFT38, IFT46, IFT54, IFT56, IFT80, IFT81, IGFL2, IGFL3, IGFN1, IGSF6, IKZF1, IL10RA, IL17RB, IL18BP, IL1A, IL24, ILDR1, ILDR2, INPP5E, INPP5J, INSL5, INTU, IPCEF1, IQCC, IQCE, IQCH, IQGAP1, IQGAP2, ITGAV, ITGB1, ITGB2, ITIH2, ITIH4, ITM2B, ITPR2, ITPRIP, IZUMO4, JADE1, JAKMIP2, JAM3, KATNIP, KCNA1, KCNC3, KCNG2, KCNJ2, KCTD4, KCTD7, KIF21A, KIF24, KIF3A, KIFC2, KIFC3, KIR2DL4, KISS1, KLC2, KLHDC7A, KLHDC9, KLHL10, KLHL32, KLK12, KLK13, KLK14, KLK5, KLK6, KLKB1, KLRB1, KLRC1, KMT5C, KNCN, KRT78, KRTAP13-1, KRTAP5-10, KSR1, KSR2, KYNU, LAMA1, LAMA2, LAMA5, LAMP1, LAMP2, LARGE2, LCAT, LCN12, LDHAL6A, LDLRAD1, LEKR1, LEPROTL1, LGALS4, LGMN, LGSN, LHB, LHFPL2, LHX9, LIAT1, LILRA4, LIPA, LKAAEAR1, LMNTD1, LMNTD2, LMOD2, LPAR3, LPAR4, LRP12, LRRC19, LRRC2, LRRC23, LRRC27, LRRC34, LRRC45, LRRC46, LRRC56, LRRC63, LRRC71, LRRC73, LRRC74B, LRRC8E, LRRC9, LRRIQ4, LRTOMT, LRWD1, LSM11, LY6G5C, LY86, LY96, LYPD6B, LYZ, MACC1, MAEL, MAF, MAFB, MAGEH1, MAGIX, MAN1A1, MAP1LC3B, MAP3K19, MAP6, MAP7D2, MAPK15, MAPRE3, MARCKS, MAT1A, MATK, MB, MCIDAS, MCMDC2, MCUB, MECOM, MEIG1, MERTK, METRNL, METTL27, MFSD1, MGAT1, MGAT4D, MIMS1, MINDY4, MINK1, MIPOL1, MITF, MKRN2OS, MKS1, MMACHC, MMP14, MMRN1, MOBP, MOK, MORN1, MORN2, MORN5, MPEG1, MPP1, MRAP2, MROH6, MROH9, MS4A6A, MS4A6E, MS4A8, MSH5, MSMB, MT-CO2, MT-ND2, MT-ND4L, MT-ND6, MTDH, MTFR2, MTSS2, MTUS2, MUC13, MUC5AC, MYB, MYEF2, MYH1, MYH13, MYH2, MYLK3, MYO15A, MYO1A, MYO1E, MYO5A, MYO5C, MYO6, MZF1, NAT1, NAT14, NAV1, NCOA4, NDRG1, NDST2, NDUFA1, NECAB3, NECTIN4, NEIL1, NEK5, NEK8, NENF, NETO1, NEURL3, NFAM1, NFE2L3, NHLH1, NKG7, NKX2-8, NLGN4X, NLN, NOTCH2, NOTUM, NOX4, NPC1L1, NPEPL1, NPHP1, NPIPB6, NPIPB7, NPW, NR1I2, NR2F6, NRK, NUDT11, NUDT8, NXF2, NXF2B, OASL, ODAD1, ODAD2, OGFRL1, ONECUT2, OPRL1, OR13A1, OR51E1, OSBPL6, OSCP1, OSMR, OSTM1, OTOA, OTX1, P2RX5, PABPC1L, PACRG, PAIP2B, PAK6, PANX1, PAQR6, PAQR8, PARVB, PASK, PAX1, PCARE, PCDH11Y, PCDH15, PCDHB1, PCDHB4, PCDHGA10, PCDHGA11, PCDHGA6, PCDHGA7, PCSK4, PCSK5, PDCD1LG2, PDE12, PDE3B, PDE4C, PDE6B, PDGFC, PDIA3, PDLIM5, PGA3, PGA5, PGAM1, PGBDF, PGGHG, PGM2, PGRMC2, PHYHD1, PIDD1, PIERCE2, PIGK, PIGQ, PIH1D2, PIK3IP1, PIK3R2, PIP, PITPNM3, PITX1, PITX2, PKIA, PLA2G6, PLB1, PLBD2, PLCL2, PLD3, PLEK, PLEKHF1, PLEKHG4B, PLEKHG7, PLEKHO1, PLG, PLIN1, PLIN4, PLPP1, PLPP4, PLPP6, PLPPR3, PLXDC2, PLXNB1, PLXNC1, PNLDC1, PNPLA6, PNPLA7, PNPO, PODXL, POLD1, PON1, POPDC3, POU2AF2, POU2AF3, PPARD, PPFIA3, PPIL6, PPOX, PPP1R13B, PPP1R14C, PPP1R16A, PPP1R3C, PPP1R42, PPT1, PPT2, PRF1, PRICKLE4, PRNP, PROCA1, PROCR, PROSER3, PRPF40B, PRR18, PRR22, PRR9, PRSS2, PRSS22, PRSS23, PRSS50, PRSS54, PSAP, PSMA7, PSMB2, PSMC3IP, PTGER2, PTK6, PTPRH, PTPRJ, PXDC1, QPCT, RAB5C, RAB8B, RABL2B, RAC3, RAD54L, RAD9A, RAP2B, RAPGEFL1, RAPSN, RASGRP3, RASSF10, RASSF9, RBBP8NL, RBP2, RCSD1, RECQL4, REEP5, RESF1, RFLNA, RGL3, RGS12, RGS20, RHBG, RIBC1, RIC3, RIIAD1, RIMS2, RNASE10, RNASE6, RNASET2, RNF13, RNF130, RNF157, RNF181, RNF183, RNF208, RNF224, ROGDI, ROPN1B, ROPN1L, RP1, RPL18A, RPL22L1, RPL23A, RPL27A, RPL41, RPN1, RPS15A, RPS18, RPS21, RPS27L, RPS6KA6, RRAGC, RSPH1, RSPH10B2, RSPH14, RSPH6A, RUNDC3A, RXFP2, RXFP4, S100A1, S100P, SACK1E, SAMD15, SAMD8, SANBR, SARDH, SARS2, SATB1, SATL1, SAXO2, SAXO4, SAXO5, SAXO6, SCARB1, SCGB1A1, SCGN, SCML4, SCN11A, SCN9A, SCX, SDC2, SDCBP, SDR42E2, SEC14L3, SEC14L5, SEL1L, SEMA3A, SENP3, SERINC1, SERPINA6, SERPINB13, SERPINB3, SERPINB5, SERPINE1, SERPING1, SESN1, SFT2D2, SGK1, SGPP1, SGSM2, SH2D3A, SH3BP4, SH3RF2, SH3RF3, SHOX2, SIAH3, SIGIRR, SIGLEC12, SIGLEC15, SLA, SLAMF8, SLC12A5, SLC12A8, SLC12A9, SLC13A4, SLC14A2, SLC16A11, SLC16A6, SLC16A7, SLC17A5, SLC20A1, SLC22A11, SLC23A1, SLC24A2, SLC25A10, SLC26A4, SLC26A5, SLC26A6, SLC26A8, SLC28A2, SLC2A11, SLC2A3, SLC34A3, SLC35D1, SLC35E4, SLC35F6, SLC35G2, SLC35G5, SLC36A1, SLC37A1, SLC37A2, SLC38A2, SLC38A3, SLC39A11, SLC39A14, SLC3A1, SLC41A2, SLC44A4, SLC45A1, SLC46A3, SLC4A7, SLC5A7, SLC66A3, SLC6A13, SLC6A16, SLC6A3, SLC6A7, SLC6A9, SLC8A2, SLC9A5, SLC9A7, SLC9C1, SLC9C2, SLIT1, SMAP2, SMIM22, SMIM3, SMIM5, SNAPC4, SNCB, SNTN, SNX18, SNX8, SOAT1, SOCS5, SOWAHA, SOX12, SOX17, SPA17, SPACA3, SPACA4, SPACA9, SPAG6, SPAG8, SPATA21, SPATA4, SPATA6L, SPATS1, SPC25, SPCS2, SPDYE2B, SPEF1, SPHKAP, SPIRE2, SPMAP1, SPMIP6, SPNS1, SPOCK3, SPON1, SPPL2B, SPRY3, SPSB1, SPTBN5, SPTLC2, SPX, SRD5A3, SREBF1, SRGAP2C, SRGN, SRPX, SRRM4, SSC4D, SSR1, ST18, ST6GALNAC2, STAC, STAR, STAT4, STIL, STIMATE-MUSTN1, STK11IP, STK33, STK36, STMN2, STMND1, STOM, STOML3, STOX1, STOX2, STPG1, STRBP, STT3A, STXBP5, SULT1A3, SULT1C2, SVOPL, SYNE3, SYNGAP1, SYPL1, SYT12, SYT17, SYT5, TAFA3, TAFA5, TAP1, TAP2, TAS1R1, TAT, TBC1D1, TBX15, TBX21, TBX6, TCEA3, TCF23, TCF24, TCIM, TCL1A, TCN1, TCN2, TCP11, TCTN2, TDRD3, TDRD6, TDRP, TEDDM1, TEKT1, TEKT2, TEKT4, TENM2, TEX2, TEX26, TFAP2E, TGFBR1, TGFBR2, TGFBR3L, TGM3, THOC3, TIE1, TIGD4, TIMD4, TLCD2, TLCD3B, TM2D2, TM4SF1, TM9SF2, TMC4, TMC5, TMCC3, TMCO2, TMCO5A, TMED10, TMED7, TMEM109, TMEM120B, TMEM132A, TMEM132D, TMEM132E, TMEM140, TMEM14C, TMEM190, TMEM212, TMEM232, TMEM255A, TMEM33, TMEM37, TMEM38B, TMEM70, TMEM71, TMEM74B, TMEM94, TMLHE, TMPRSS11D, TMPRSS7, TMPRSS9, TMX1, TNFRSF10A, TNFRSF11B, TNFRSF1A, TNFRSF1B, TNFSF11, TNFSF8, TNIK, TNNI3, TOGARAM2, TONSL, TOX3, TP53AIP1, TPH2, TPP1, TRAM2, TRAPPC5, TRIM73, TRIM74, TRIP13, TRPA1, TRPM5, TRPV1, TSC22D3, TSEN2, TSGA10, TSPAN16, TSPAN7, TSPAN9, TSPOAP1, TTC21A, TTC21B, TTC23L, TTC29, TTC34, TTC6, TTLL10, TTLL6, TTLL7, TTLL9, TTYH1, TUBA4B, TUBB8, TULP2, TXN, TYRO3, TYROBP, UBC, UBE3D, UBXN11, UCHL3, UCK2, UGT1A1, UPP2, UROC1, USP43, VASN, VAT1, VCPIP1, VWA3A, VWA3B, VWA5B2, VWF, WASF1, WASHC1, WBP1, WBP1L, WDR31, WDR54, WDR7, WDR90, WDR97, WFDC10A, WFDC6, WIPF1, WNT7B, WRAP53, XAGE2, XCL1, YJEFN3, YPEL4, ZAN, ZBBX, ZBTB18, ZC2HC1A, ZCWPW1, ZDHHC1, ZDHHC11B, ZFHX4, ZFP3, ZFP36L2, ZFYVE28, ZMYND10, ZMYND12, ZNF107, ZNF19, ZNF20, ZNF214, ZNF256, ZNF267, ZNF296, ZNF429, ZNF440, ZNF444, ZNF454, ZNF490, ZNF497, ZNF534, ZNF552, ZNF607, ZNF69, ZNF71, ZNF713, ZNF750, ZNF880, ZSCAN1, ZSCAN31, ZYG11A, ZZZ3
